Paper: PMC6993458
Gene lists read by software from the paper's tables and supplementary files (Rummagene). Names were converted to human gene symbols, whatever the organism studied; row order is not kept.

Column: 12967_2020_Article_2220.nxml--Unnamed_0
Genes (13): SDC1, JCHAIN, CD79A, TENT5C, FCRL5, PIM2, POU2AF1, MEI1, PAPPA, DERL3, CCL11, IGLL5, MZB1
